Paper: PMC8076192
Gene lists read by software from the paper's tables and supplementary files (Rummagene). Names were converted to human gene symbols, whatever the organism studied; row order is not kept.

Column: 41598_2021_Article_87842.nxml--Symbol
Caption: RNA sequencing data was successfully generated for all samples with approximately 22.**4**  Correlation between DEGs and RFI value in both heifers and bullsHeifer (skeletal muscle)COX1ND5ND6cytbCOX3Bull (liver)GSTT1DNAJB11GNPNAT1LIMS2DBPHSPA5HYOU1ACTA2MANFGMPPBCRELD2
Genes (11): GNPNAT1 DBP ACTA2 HSPA5 LIMS2 CRELD2 DNAJB11 MANF GMPPB GSTT1 HYOU1

Column: 41598_2021_Article_87842.nxml--Gene
Genes (15): ACTA2 DBP MT-CO3 MT-CO1 HYOU1 CRELD2 MANF HSPA5 GNPNAT1 MT-ND5 DNAJB11 MT-ND6 LIMS2 GMPPB GSTT1
